Paper: PMC13636058
Gene lists read by software from the paper's tables and supplementary files (Rummagene). Names were converted to human gene symbols, whatever the organism studied; row order is not kept.

Column: v1.xml-Table_1-Cluster; v1.xml-Table_2-Cluster
Genes (5): KRT1, KRT4, KRT7, KRT5, KRT3
